Paper: PMC8240536
Gene lists read by software from the paper's tables and supplementary files (Rummagene). Names were converted to human gene symbols, whatever the organism studied; row order is not kept.

Column: supplementary_table_1_tkab003.docx-0-Gene
Caption: carried by the HDF-released exosomes of both experimental groups (Figure 3a, b, c, d) (**Table S1**)  Click here for additional data file
Genes (27): CCL1, CCL13, CCL2, CCL5, CCL7, CSF2, CSF3, CXCL11, CXCL5, CXCL8, EGF, FGF2, IFNG, IGF1, IL10, IL1A, IL1B, IL2, IL4, IL6, PDGFB, PGF, TGFB1, THPO, TNF, VEGFA, VEGFD

Column: supplementary_table_1_tkab003.docx-1-Gene
Caption: carried by the HDF-released exosomes of both experimental groups (Figure 3a, b, c, d) (**Table S1**)  Click here for additional data file
Genes (15): ANG, ANGPT1, ANGPT2, COL18A1, FLT4, KDR, LEP, MMP1, MMP9, PECAM1, PLAUR, PLG, TEK, TIMP1, TIMP2
